Paper: PMC5352148
Gene lists read by software from the paper's tables and supplementary files (Rummagene). Names were converted to human gene symbols, whatever the organism studied; row order is not kept.

Column: ppat.1006256.s009.xlsx-Proteome_TR2-Unnamed_7
Caption: log10 of the ratios/fold change of KSHV over mock (Fig 1D and 1E and **S2 Table**)  Technical replicates of the proteome and phosphoproteome analysis in KSHV infected cells compared to mock infected cells at 48 hours post infection.(XLSX)  Click here for additional data file
Genes (163): MLKL, RNF213, ALKBH4, TTYH3, NFKB1, PNP, RAI1, TRIP11, CCDC117, RAB3D, SERF2, PRKAR1A, TNNT1, MIGA2, SUCLA2, LOXL2, SH3TC1, FH, PIP5K1B, HMGB1, SYT1, CCNH, FGG, SLC4A1AP, ADAMTS13, PRDX5, MGAT1, PPP4R4, ITGA4, TXNRD1, ZNF536, PLEKHG5, CYB5R3, CD47, PI4K2B, SF3A1, PRCP, MPHOSPH10, ISG15, PLCG2, DNAJB11, PPFIA4, EIF4A2, AMFR, SMARCAL1, HLA-A, SSR1, AKAP8L, PSMD4, SPR, TOR1AIP1, FKBP15, WDR3, ANKRD17, TRADD, MLEC, PSME2, NUP98, PSMB2, PALM2AKAP2, PNKD, EXOC4, TRIP12, DIAPH2, SDE2, SERPINB9, OLA1, IL1A, HELZ2, TPX2, SSBP1, TRPV3, HTRA1, EHHADH, DNMT3B, TAMALIN, SERINC1, BCL2L1, HLA-B, NUFIP2, ZBED2, VAMP1, MED11, PLBD2, HNRNPH2, CLCN7, NKRF, UQCRFS1, ARHGAP22, AKNA, TYRP1, CORO1C, TFPT, HEATR5A, NPLOC4, PRPF38A, PSMB3, HSD17B12, AKAP12, PRRC1, MAP3K12, EPB41L2, PACSIN3, P3H4, ERP44, RIGI, MT1A, ITPRIP, PODXL, GPX8, HMOX1, WNK4, OAS3, SKIC3, PLXND1, MCM9, GSDMD, CTSL, EIF3D, SYNE3, FOSL2, CCDC158, VAC14, MMS22L, LZTS2, DOCK7, BCR, TCHH, MYDGF, PLAUR, IFIT3, SLC3A2, IGF2R, RCN1, SQSTM1, ATP6V1B2, PML, DHX16, STRBP, GATAD2B, IGFN1, CPAP, SAMM50, IL6ST, NOL12, ANXA6, CDK5, MLYCD, ERC1, NQO1, GLG1, HTATSF1, ACAP2, MT1E, TXN, CAPN1, PROCR, XPO5, RIF1, PARG, UBA7, TSFM, JPH4
